Paper: PMC8235131
Source: Rummagene, which extracts columns of genes from supplementary tables. Genes are given as human symbols even where the study used another organism, and not in the table's order.

Column: SCT3-10-1044.nxml--Name
Caption: secretome was 0.32 ± 0.02 mg/mL. Thirty‐seven molecules were detected in all donors (Table **1**)  hAMSCs secreted factorsSDIGFBP4IGFBP6IGFBP3TIMP2SERPINE1INHBAIL6SPP1TIMP1GDF15PLAURCD14ICAM1TNFRSF1ACCL2TNFRSF21VEGFACXCL5TGFB1CCL5ANGMIFDKK1CXCL1XCL1IL11CXCL6CCL4CCL7CXCL8ALCAMCSF1PDGFATNFRSF10CCXCL16FASSCARB2
Genes (37): ALCAM, ANG, CCL2, CCL4, CCL5, CCL7, CD14, CSF1, CXCL1, CXCL16, CXCL5, CXCL6, CXCL8, DKK1, FAS, GDF15, ICAM1, IGFBP3, IGFBP4, IGFBP6, IL11, IL6, INHBA, MIF, PDGFA, PLAUR, SCARB2, SERPINE1, SPP1, TGFB1, TIMP1, TIMP2, TNFRSF10C, TNFRSF1A, TNFRSF21, VEGFA, XCL1
